Paper: PMC2833361
Source: Rummagene, which extracts columns of genes from supplementary tables. Genes are given as human symbols even where the study used another organism, and not in the table's order.

Column: v1.xml-TABLE_1-GENE
Genes (15): AKAP9 ANK2 CACNA1C CASQ2 CAV3 GPD1L KCNE1 KCNE2 KCNH2 KCNJ2 KCNQ1 RYR2 SCN1B SCN4B SCN5A

Column: v1.xml-TABLE_2-GENE
Genes (10): ADRA2C ADRB1 ADRB2 CASQ2 KCNE1 KCNE2 KCNH2 KCNQ1 NOS1AP SCN5A
